Paper: PMC7793973
Source: Rummagene, which extracts columns of genes from supplementary tables. Genes are given as human symbols even where the study used another organism, and not in the table's order.

Column: Data_Sheet_8_v1.XLSX-mzhuanhuan-TMPRSS13
Caption: control and treatment group. The gene symbol corresponding to all mRNAs is shown in **Supplementary File 8**  The gene symbol corresponding to all mRNAs  Click here for additional data file
Genes (207): CYP2R1, S100A3, SPAG8, TPK1, CSF2RA, RAB11FIP4, GAREM1, CNTNAP1, ANK1, AGAP2, ZNF446, HIVEP1, CDC42EP2, ZNF821, TMEM102, ZNF555, PLCH1, GPRIN2, RHOBTB1, FAM170B, ZMYND15, TDRD9, SRRM3, EPB41L2, CARMIL3, BIN1, BASP1, NETO1, ECI2, PGAP2, TRIQK, ZFP2, DENND6B, IL11RA, CHRNE, TNFRSF25, CYP1A2, ZNF568, ACVR2B, MAGIX, CD274, RAPGEF3, SPEF1, NAAA, DYRK1B, TMEM98, SLC25A23, PPFIA4, CXCR1, UPP1, LIPE, PFN2, LRRK2, ULK2, IRF5, PBX1, SRSF12, ACE, CPPED1, HLF, GARIN5B, PIK3C2G, ADAMTSL3, KCNIP2, SLC44A3, MTUS1, FOXN1, CHIC1, ZSWIM1, PROCA1, DRAM1, TNFRSF18, NQO2, VAMP4, NFKBID, AGA, ZNF268, TFDP2, SLC14A1, ACOX2, ABO, PIP5K1C, HECTD4, CCDC80, CCDC158, TBCEL, NPDC1, IQSEC1, EMSY, KLHL17, ELAPOR2, BMP4, ARHGEF19, KDM6B, KANK1, ZNF93, MKS1, SPHKAP, PPP1R12B, RIC3, ZNF829, DEPDC5, PLEKHG2, SLC6A7, TTYH3, CCDC14, MYOZ1, CCDC57, DNMT3B, PLXNA2, CCDC150, IL1R1, FNBP1, DNAJB5, SH3KBP1, LIMK1, CEP164, FBXO31, RAP1GAP2, CDRT4, MYOZ3, CEP112, FLYWCH1, UROC1, FOXQ1, CDH4, IQSEC2, PCNX2, PGAP6, TEX9, BCOR, COL9A2, MAPK11, ZNF226, CEP128, TMEM144, HS3ST1, FMNL1, NES, PCSK4, PIDD1, TRIM32, UBD, CROT, SERPINB4, CAPRIN2, LBH, HRH1, RUSC2, IL17RE, SNX29, ZMYM3, CIZ1, RGS11, REPS2, KASH5, NUDT12, ZNF236, TMEM59L, ZSCAN20, MLH3, SLC45A4, MOB3B, MYO1F, WDFY2, MATN4, TNNT2, MIB2, CSGALNACT1, CASD1, ELAVL2, NPHP4, TMCO4, SPATA7, LZTS2, NCKAP5L, UBE2D4, CD36, C4BPA, SHLD1, ZFAND4, TMEM229B, ZNF582, DHRS12, ZNF667, CEP41, SEC22C, AGTPBP1, FUT6, SLAIN1, MS4A8, FOXN3, ACSBG1, SH3RF1, CEP131, TCP11L2, NFIX, AKAP6, FCHO1, ARHGEF11, QTMAN, TLE4, SPOCK1, ZNF516, FAM234A, ADAMTSL5, BRSK2
